Paper: PMC3342272
Gene lists read by software from the paper's tables and supplementary files (Rummagene). Names were converted to human gene symbols, whatever the organism studied; row order is not kept.

Column: pone.0036452.s003.xls-downGene2Path-Symbol_AccessID
Caption: signaling pathway (Fig. 2). The downregulated genes involved in significant pathways are summarized in **Table S3**  The downregulated genes involved in significant pathways.(XLS)  Click here for additional data file
Genes (44): ABCA1, ABCC1, ADORA2A, ADRA1A, ADRB3, AR, BCL2, BCL2L1, CCL2, CKMT2, CLDN23, CRHR1, CSF2, CSF3, DAAM2, DCT, DES, EPHA7, GUCY1A1, HYAL3, IL12A, IL12B, IL23A, IL6, JAG1, MYH4, MYL6B, OPRM1, PIGR, PIM1, PLCE1, PLPP2, PTGS1, PTPRR, RHOBTB1, SLC11A2, TLR6, TNF, TNFRSF11B, TNFRSF8, TNNC2, TTN, UNC5B, VEGFA

Column: pone.0036452.s003.xls-downGene2Path-SubjectSymbol_AccessID
Genes (10): ABCA1, ABCC1, BCL2, DAAM2, EPHA7, OR1J4, OR6C75, PLCE1, TTN, VNN1

Column: pone.0036452.s002.xlsx-DownGene2GO-QuerySymbol
Caption: (Fig. 1B). The differentially expressed genes involved in significant GO categories are summarized in **Table S2**  The differentially expressed genes involved in significant GO categories.(XLSX)  Click here for additional data file
Genes (76): ABCA1, ABCC1, ACAN, ADORA2A, ADRA1A, ADRB3, ANGPT2, ANGPTL7, APOL3, AR, ATP13A5, ATP9A, BCL2, BCL2L1, CCL2, CCN1, CKMT2, CLDN23, CRHR1, CSF2, CSF3, DAAM2, DCT, DDR2, DES, DSPP, ELSPBP1, ENO4, EPHA7, FFAR2, FNBP1L, GCM1, GDF15, GUCY1A1, HYAL3, IL12A, IL12B, IL19, IL23A, IL6, JAG1, LIPK, LY6G5B, MX1, MYH4, MYL6B, NPW, OPRM1, PCSK1, PEG10, PIM1, PLCE1, PSPH, PTGS1, PTPRR, RHOBTB1, RTN4R, SALL4, SLC11A2, SLC17A4, SLC1A4, SLC22A2, SLC25A19, SLC39A14, STEAP4, SYDE2, SYN1, TBC1D2B, TLR6, TNF, TNFRSF11B, TNFRSF8, TNNC2, TTN, UNC5B, VEGFA

Column: pone.0036452.s002.xlsx-DownGene2GO-subjectSymbol
Genes (114): ABCA1, ABCC1, ACAN, ADORA2A, ADORA2B, ADRA1A, ADRB3, AFAP1L2, ANGPT2, ANGPTL7, APOL3, AR, ATP13A5, ATP9A, BCL2, BCL2L1, BOLL, BPIFA2, CCL2, CCN1, CD1B, CDKL1, CINP, CKMT2, CLDN23, CNDP1, CRHR1, CSF2, CSF3, CXCL5, CYP2A13, DAAM2, DCT, DDR2, DES, DSPP, EBAG9, ELSPBP1, ENO4, EPHA7, ETV3, EYS, FBLN5, FFAR2, FGF8, FNBP1L, FSCB, GCM1, GDF15, GPR65, GUCY1A1, HYAL3, IL12A, IL19, IL23A, IL23R, IP6K3, JAG1, KCNG2, KCNK16, LIPK, LTBP2, LY6G5B, MX1, MYH1, MYL6B, NFKB2, NPW, OPRM1, OR11G2, OR1J4, OR2G6, OR4C11, OR4F29, OR6C75, PAQR5, PCSK1, PIM1, PLCE1, PRPH2, PTGS1, PTPRR, RHOBTB1, RIPOR2, RTN4R, SALL4, SERPINA6, SLAMF7, SLC11A2, SLC17A4, SLC1A4, SLC22A2, SLC22A6, SLC25A19, SLC39A14, SLC46A2, STEAP4, SYDE2, SYN1, TBC1D2B, TCEAL4, TGM1, TGM3, TLR6, TNF, TNFAIP2, TNFRSF11B, TNFSF8, TNNC2, TRIM9, TTN, UNC5B, VEGFA, VNN1

Column: pone.0036452.s002.xlsx-DownGO2Gene-GeneSymbol
Genes (62): ABCA1, ABCC1, ACAN, ADORA2A, ADRA1A, ADRB3, ANGPT2, ANGPTL7, APOL3, AR, BCL2, BCL2L1, CCL2, CCN1, CKMT2, CLDN23, CRHR1, CSF2, CSF3, DCT, DDR2, DES, DSPP, EPHA7, GCM1, GDF15, GUCY1A1, IL12A, IL12B, IL19, IL23A, IL6, JAG1, MX1, MYH4, MYL6B, OPRM1, PCSK1, PEG10, PIM1, PLCE1, PTGS1, PTPRR, RTN4R, SALL4, SLC11A2, SLC1A4, SLC22A2, SLC25A19, SLC39A14, STEAP4, SYDE2, SYN1, TBC1D2B, TLR6, TNF, TNFRSF11B, TNFRSF8, TNNC2, TTN, UNC5B, VEGFA

Column: pone.0036452.s002.xlsx-UpGene2GO-QuerySymbol
Genes (35): ABCB9, CAND1, CAPN9, CASQ2, CAV1, CCNA2, CDH22, CDS1, CELA1, CLDN3, CRYBB1, DPM1, ECT2L, EIF4E2, FGFR2, GKN1, GRM4, HOXA13, KCNJ9, MELTF, NEK5, NLRP7, NOG, ODF1, OPN1SW, PATZ1, POU1F1, RHO, RUNX1T1, RYR3, SLC27A3, SPDYA, TBC1D21, ZFPM2, ZPBP2

Column: pone.0036452.s002.xlsx-UpGene2GO-subjectSymbol
Genes (42): ABCB9, ALOX5, AQP8, BDH1, CAND1, CAPN9, CASQ2, CAV1, CCNA2, CDH22, CDS1, CELA1, CLDN3, CRYBB1, DPM1, ECT2L, EIF4E2, GJA5, GKN1, GNG4, GRM4, HOXA13, KCNJ9, MELTF, NEK5, NLRP7, NOG, ODF1, OPN1SW, OR6C2, OR6C75, PAX1, POU1F1, RAB27B, RGS20, RHO, RYR3, SLC27A3, SPDYA, TBC1D21, ZFPM2, ZPBP2

Column: pone.0036452.s002.xlsx-UpGO2Gene-GeneSymbol
Genes (25): ABCB9, CAND1, CAPN9, CASQ2, CAV1, CCNA2, CDS1, CRYBB1, DPM1, ECT2L, FGFR2, GKN1, GRM4, HOXA13, NOG, OPN1SW, PATZ1, POU1F1, RHO, RYR3, SLC27A3, SPDYA, TBC1D21, ZFPM2, ZPBP2

Column: pone.0036452.pdf-2-Unnamed_2
Genes (12): ACAN, BCL2, CAV1, CLDN3, CRYBB1, CXCL2, GHRL, IL12A, IL6, ODF1, PEG10, RYR3
